Paper: PMC12133563
Gene lists read by software from the paper's tables and supplementary files (Rummagene). Names were converted to human gene symbols, whatever the organism studied; row order is not kept.

Column: 41375_2025_Article_2596.nxml-Table_2-Antibody
Genes (12): CD48, CRTAP, CSF1R, EFEMP2, ITGA2B, ITGB3, KIT, MPL, PECAM1, PTPRC, SERPINF1, TFRC
